Paper: PMC10836071 (part 2 of 2)
Gene lists read by software from the paper's tables and supplementary files (Rummagene). Names were converted to human gene symbols, whatever the organism studied; row order is not kept.

Column: media-2.xlsx-Supplementary_Table_5-ELK4_unique
Genes (443): COX6B1, SGTA, ARHGEF39, VCPIP1, AP2B1, CNDP2, UBR1, ATP7A, CTNS, DIAPH1, ZDHHC6, MCFD2, CAPRIN2, PIH1D2, HSPBP1, CDK5, UBA2, ZNF81, RTEL1, NKAPD1, RPL11, HYCC2, NIT1, TMEM14C, C19orf53, SUPT7L, KLRG1, LOC730098, ZFP91, ZNF546, C8orf44-SGK3, GABPB2, TBL3, COPS3, ZNF263, MRPL13, CRTC2, KRR1, WRAP73, CENPH, CXorf58, CLN3, MYG1, VTI1A, VPS33A, MRPL21, ZBTB6, CDC40, BRD9, DNTTIP2, RPAIN, NUP88, SNAP29, VPS13B, PGK1, HDAC8, ELP3, BTBD19, AP3S1, NAXD, STX16, ZNF398, SNX12, MRPS34, NBPF12, RALGAPB, NQO1, CAPN15, VPS11, BTBD1, ATP6V1H, CLASRP, SMG5, CEP164, IPO13, TWNK, RPS6KB2, YJU2, JAGN1, OTUD5, NDUFA2, POLR2C, PTRHD1, GPX1, TMEM267, BORCS5, DCDC1, BLOC1S2, OFD1, TOPBP1, CCNH, HSPA9, MRPS33, PHF5A, DNAI4, IGHMBP2, MED30, SNF8, RARS1, NUDT2, PEMT, MLLT11, DHFR2, TMEM161B, AP4M1, MITD1, LAS1L, CUL4A, WRAP53, AP1AR, METTL25B, FSIP1, INTS1, CLP1, LAMTOR5, MOB3C, CPSF7, RPS15, SCAMP3, TUSC1, ALG3, PI4KA, GNL3L, OGT, EIF3G, RRS1, CYB5R4, DCLRE1C, FOXA3, EEF1AKMT4, CENPO, VPS25, UQCC1, CIP2A, RBM18, C1D, RALY, TRAPPC12, CLTC, ATG2A, PPIL1, MRPL43, METTL2B, RPS3, PFDN2, NUDT5, ISG20, CHORDC1, EME2, EIF2S3, SRA1, EFCAB11, TMED10, CFAP20, GPR108, SKP2, GOLGA5, ABCC11, MRRF, DEPDC1B, ELP6, PSMD13, STAT1, RPL21, TAF11, RNF216, RUSF1, CCDC40, TIMM13, RPL22L1, COPS2, CYP4V2, SNAP47, TMEM127, SLC25A53, FBXO45, SNAP23, HIKESHI, MTMR14, ISG20L2, GORAB, COXFA4, INTS9, CHMP2A, SNX1, DROSHA, XKR7, MTMR9, CSTF2, ZRANB2, USP9X, WDFY2, ETF1, PPP1R35, RRP15, SENP7, ZNF425, PSME3, ZNF239, DAD1, TP53, REXO4, RRM1, TMEM60, SNUPN, EXOC1, BKGD, UBR7, OTUD7B, IK, FAM156B, DPM3, INTS14, FLOT1, PLGRKT, ZSCAN22, MTIF2, SIRT3, TTC7A, PPIL2, PEX12, ARID3B, MCM7, COPS9, DPM2, LSG1, TTF1, BMS1, CLPX, MRPS31, TFAM, EIF5A2, FAM161B, POLR1C, SSR4, SNIP1, TBC1D16, GEMIN8, PCID2, SCO1, COG7, URM1, MYBBP1A, RAD18, AP1S2, WDR53, CDC42SE1, RPL18, SMARCC2, NSUN3, AP5Z1, SCAMP4, GOLGA2, CSTF2T, EEF1AKMT4-ECE2, PUF60, SRRM2, TAF1D, NAA38, EFTUD2, CHMP3, HEMK1, NUDCD1, DDX49, FKBP1A, RPL10, CSNK1G2, SPHK2, STMP1, ATR, TF, DOCK4, CIB2, NKAP, TMA7, IP6K2, FANCL, STOML1, CDK17, XPOT, LONP2, PTBP1, NOL7, DYNLT4, PLAA, FAM156A, GABPB1, PPEF1, IDH3G, ZFP36L1, MRPL51, TGOLN2, LSR, LPXN, S100PBP, KIF22, NCAPD2, PHTF2, TMEM223, POLR3A, DIAPH3, SUPT16H, CNOT10, CYTH2, TRAPPC2, YARS1, NSL1, DZIP3, SPATA17, CDC123, SYMPK, NXT2, YIPF3, SF3B4, MRPL48, METTL2A, NDUFS7, NONO, SPRING1, ZNF529, SACM1L, MDN1, NRL, ZNF558, ADAT3, LMBRD2, DYNC1I2, RBM6, GHDC, EIF3F, TMEM115, NOL11, M6PR, TECPR1, SLC24A1, ZNF490, TDP1, RBM3, FBXW11, DCAF11, FERRY3, CCDC51, WDR24, CSTPP1, TOMM22, PSMA5, RNGTT, UTP11, GTPBP3, RBBP5, CIAO1, STEEP1, DHX36, TMED7, CYSRT1, UBXN1, JMJD4, ZNF277, GALK2, RPL31, ZNF791, MIER1, TIPARP, RPIA, KDM5C, MCAT, CEP135, BLOC1S6, LRRC47, MTBP, ZKSCAN4, TCEANC, TERF2, RNFT2, ZNF674, MEIG1, TEX10, IFT74, RUVBL1, ATP5MC2, LIX1L, COQ6, TRIP13, RAD51AP1, FLAD1, NUP107, TMED7-TICAM2, NOL6, C5orf22, GFOD2, KIF24, WASF1, RPS16, HMBOX1, HGS, SLC30A5, SLC4A1AP, BLOC1S4, GLE1, LMAN2, FBXL19, ADPRM, TMEM9B, TMEM14B, GPATCH2, CTSC, ARL16, NDUFAF1, ALG8, USP4, TAF2, SDHAF3, DNAJC24, NEK9, DNAAF19, NDUFB3, EXTL2, FBXO31, CYB5D1, EXOSC3, ACO2, CTR9, COPE, SDHAF2, COMMD4, PPM1G, SWI5, GON7, ADPGK, ZNF622, ATG16L1, SLC38A10, RPLP1, SRCAP, SLC4A2, MED14, SART1, MAN2C1, TATDN3, NBPF11, COX16, SHPK, POLA1

Column: media-2.xlsx-Supplementary_Table_5-ELK4_all
Genes (1386): MAD2L1BP, SKIC8, SRD5A1, HYCC2, WDFY2, DDX5, CCDC51, TTF1, EIF2B2, DPH3, BRIX1, ACTR3C, BCDIN3D, ELP3, ACIN1, ZNF696, SRRT, TERF2, MEIG1, CTNS, LYRM2, XKR7, UBA2, GARS1, ZNF263, RPF2, C14orf119, EGR1, TMBIM6, NSA2, KIF23, TSSK6, SGTA, WDR24, NMBR, SLC4A2, AP4M1, ZDHHC6, PDLIM5, POLA1, SRSF7, YIPF3, ULK4, RUSF1, ERMARD, BBIP1, SDF2, TTC13, PTK2B, REXO4, CCT5, CCAR2, CYB5D1, SNUPN, CLN3, NKAPD1, TMEM230, PRMT3, NGRN, SUPT16H, PRORP, AAGAB, SNF8, MRPL51, CWC25, MED30, CLHC1, KBTBD4, COMMD2, RRAS, GTF2A1, DDTL, TAF2, CYP4V2, LAMTOR5, BLZF1, JAGN1, CAPRIN2, SCNM1, COX6B1, CSTF2T, ZNF646, NUF2, METTL25B, NIF3L1, LAS1L, NRL, MLLT11, RPL10, COA1, RPL22L1, UBR7, CTR9, GNAI3, CFAP298, HSPA9, TADA3, PSMD12, SNRPB, EIF2AK3, AP5M1, TMED7, TAF3, RPS6KB2, CHCHD5, RGL2, CTSC, WFDC3, DECR1, ST20-MTHFS, NUDT5, RPL27A, SLC30A9, SNAP23, PREPL, RCC1, DDX46, SPG11, PROSER3, SEC24C, PSMA5, OVCA2, SCAMP4, TRUB2, TMEM101, VMP1, MAGOH, NKIRAS1, BOLA2, POP5, TMEM115, KIF18A, VPS4B, SETD6, STEEP1, PTGES3L-AARSD1, YIPF5, FAM161B, POLR2M, CCNT1, MTBP, BORCS5, PPME1, DNAAF19, RPS14, TRIM4, CSNK1A1, COXFA4, PSMD9, GFM2, ATP5MK, MTPN, TMEM127, LONP1, TOMM22, AP1AR, CYTH2, IKZF4, TIMM10, SF3B5, GON4L, DHX34, CEP135, DDX19B, ZNF546, PGK1, AP3S2, RGPD1, SLC25A32, HMGXB3, SNAPC5, MRPL12, ORC3, KLHL18, CAAP1, AURKAIP1, UBL7, DYNLT4, PSMD13, HIGD2B, RHOT2, TTC1, RECQL5, DDX39B, TMEM87A, CDK5, METTL2A, LENG1, ATP6V0D1, RPL11, E2F4, XPOT, USP19, TPM1, SSR3, MRPL43, DCAF13, ADAT3, CHORDC1, MFAP1, ZFPL1, RALGAPB, UNC45A, OTUB1, GLE1, SAP30BP, SMIM14, RPL26L1, PGS1, SPATA33, TSG101, CCNDBP1, CZIB, MIA3, NDUFAF1, RSL24D1, USE1, TWNK, DNAJC25, ZSCAN25, EMC7, CHMP2A, RPL37, DBNL, KHDC4, TEDC1, ZNF780A, NSUN6, FIBP, CYB5R4, MRPS34, PPHLN1, EIF3I, ZNF687, DPM2, OFD1, TFG, MICOS10, TEX10, ZNF888, FBXO38, MEF2A, FMC1-LUC7L2, SNRPG, ZNF226, SPTLC1, NDUFA13, DDX47, RPL32, IGHMBP2, IFT74, NDUFS2, MAK16, RGPD2, APTX, BRAP, LARS1, CD2BP2, C6orf89, NXT2, METTL15, ZNF529, COX14, PPIL4, BANF1, NKIRAS2, NDUFS3, JMJD4, KAT5, SEC22B, TBC1D16, MRPL10, RPL26, UGGT1, CARS1, TM2D1, EPN1, CACYBP, CIAO1, SPRING1, LRRC41, BLOC1S6, POLR2C, POLR3GL, SACM1L, PIGO, TSLIG1, CNST, COPS9, FDPS, ZSCAN9, SIRT3, HEMK1, NGDN, TGOLN2, C9orf40, NQO1, SLC25A44, TOR1A, DNTTIP2, GHDC, PPP1R11, PRR3, EIF3F, CLPTM1, CSNK1G2, COQ6, CKS1B, IK, EDC3, ANKRD42, SEC24A, RIOK1, DEPDC1B, MTG1, THUMPD3, NUDT2, CNDP2, GABPA, RNMT, CNOT10, KXD1, ISY1, POM121C, SDHAF3, PSMD7, KIFC1, TAF10, VPS52, FBXW2, ATP13A1, MVB12A, COX6A1, RPS7, ACAD10, FANCL, IRF3, CAPN15, ARHGAP9, VPS72, FAM149B1, CKS2, GIN1, SSR4, TRAF7, FBXW9, COG8, DNAJC25-GNG10, ATP7A, SKP2, SYCE3, IPPK, AADAT, SNRPD1, MRPS21, AQR, PSRC1, DNAI4, RFC4, RPL15, PAK1IP1, FAM228B, GTF2H2C, TIPARP, DCDC1, GEMIN8, DHFR2, CAGE1, FOS, PALB2, EXOC1, NOC3L, ALG10B, NUTM1, GPATCH2, RAD51AP1, SPSB3, MRPL20, H2AC19, C1QBP, MYO19, VPS11, SLC4A7, MIMS1, PIH1D1, EBNA1BP2, ARK2N, C12orf57, RBM28, CENPH, MCAT, DCAF11, TMEM167A, IPO13, SMIM7, PURB, PEX6, RUNDC1, UBXN1, ZNF174, ALG14, TMBIM4, PRKAB1, FRA10AC1, RIOK3, GALK2, RAD23A, FLOT1, ZNF674, URM1, PPAN, PRKAG1, ZNF384, KIF22, RBM45, POLR3D, PSMB7, PARD6B, SYVN1, ZNRD2, PSMD8, ZSCAN22, PNN, COMMD4, NSMCE2, SERP1, POLR1C, NDUFS7, SLC39A13, IQCH, NOP10, FBXW11, ZCRB1, TIMMDC1, SEC11A, SSBP1, RBM18, MYL12B, BOLA2-SMG1P6, EME2, DXO, KLHL28, MDN1, TSR3, COPE, ARHGEF39, TMEM248, CFAP57, RRP9, C1orf74, SHC1, XRCC4, BABAM1, EIF2A, NUDT1, ATP5PF, UBE3B, PRKAR1B, SREK1, LSM3, TECPR1, AAAS, PDCD6, DCPH1, USP4, APPL2, MINDY3, BLOC1S1, ANKRD17, CHMP7, WDR45B, JOSD2, YIPF2, NIP7, SF3B1, EIF3H, VPS33A, DDX42, HPD, ARF4, TFB2M, BKGD, CCDC77, SERPINH1, APBA3, TBL3, ECH1, KIAA0753, RPL27, INTS9, GPR137, DNMT1, ARFIP1, PRPF3, CUL7, ZNF425, DIAPH1, TAF13, COPS7A, ZNF184, NARS1, DMAP1, MCFD2, PTRH2, ARL16, POLR3A, SETDB1, TNPO3, TMEM138, ZFP36L1, DNAJC14, MAPK1IP1L, C18orf32, AREL1, PIH1D2, GOLGA3, LONP2, PRKCSH, EFCAB7, BTBD19, POLDIP3, MRPL24, SCAND1, KCTD5, U2SURP, TMEM14C, MUL1, ATG7, ATP5MC2, BOD1L1, CDC42SE1, MED17, EEF1AKMT4-ECE2, SECISBP2, GOLGA1, GPR108, TAF1C, MTMR9, TRAPPC12, NUP214, ETF1, CIP2A, PDAP1, ZNF787, PRDX5, RPL21, ADPRM, DDX49, RUVBL1, SCAMP3, ECD, TRMT112, MOB3C, EIF1AD, TMEM9B, BOLA2B, HEXA, INTS4, STX4, WDR83, AP5Z1, OXNAD1, MORC3, HGS, SART1, SUPT7L, BLOC1S5, HPS5, EME1, GANC, PCNP, RPL38, PDE12, GSPT1, EXOC5, NOL7, RRAGA, TAF1D, ANKRD34A, EFCAB11, GOSR2, CCNL1, DUSP2, RPL12, SERINC3, UBR1, UBXN6, MRM2, MRPL52, ZNF593, MED18, PPIL2, CYB561A3, REXO5, AP2B1, HARS2, EIF3G, BCL2L12, SCO1, TUSC1, TUT7, ATP6V1D, ZNF335, PI4KA, LMBRD2, NFX1, CHERP, EXOSC3, MGAT1, XAB2, MAGEF1, C11orf24, USP20, HNRNPUL2, PCGF1, MRPL53, TOGARAM1, POLR2H, MRPL34, KDM5C, FEN1, UTP23, CSTF2, RAD51, H4C8, STOML1, GABPB2, NUDCD1, DHX36, NR1H2, PAIP2, MTMR4, CFAP298-TCP10L, CLN5, LDAH, PHB2, YBEY, SLC45A4, EID1, MRPL38, TMEM60, C8orf44-SGK3, FKBP1A, THAP7, LRRC8A, RPS27, FUBP3, GLYCTK, ACTR2, EGR2, RBM34, EFHC1, NUP88, LEKR1, MRPL21, ZRANB2, SIRT6, SKIC2, PPP1R15B, C2CD3, CPSF7, FLAD1, CLTC, SF3A3, EIF3D, DPM3, KMT5A, PIBF1, NEK9, PLGRKT, UBLCP1, COPA, UTP3, INO80B, NAXD, MORN1, GNL1, TPD52L2, UQCC1, ABCC11, CFAP20, VIRMA, RFWD3, EXTL2, GNL3L, RSPH3, RARS2, CCNH, HSPBP1, RBM22, NSUN5, SLC25A53, MARS1, SENP7, OSGIN2, AP3S1, TSSC4, TPR, FBXO45, CNTROB, VTI1A, TTI1, AP1M1, COX7A2, RAD18, NRAS, RBM6, ZNF197, LCMT2, RTEL1, FAM32A, VTA1, TM9SF4, TIMM29, DDT, GTF2IRD2B, SF3B4, MED31, MTIF2, ASXL2, SENP1, COPS2, NCSTN, TOPBP1, UBXN8, RNF216, PSME3, HSPE1-MOB4, RPS26, DYNLT2, TIGD4, FANCD2, ZNF408, LIMA1, PPEF1, TAF11, ARPC3, RAB11A, EIF2B1, ARFIP2, ARHGAP1, ZNF24, RPS6, WDR73, INTS1, YARS1, ESCO1, ERCC5, ADPRHL1, MAP3K13, TBCE, BRD9, FAM156B, RBAK, RFC2, SELENOH, LENG8, RPRD1B, ARID3B, PPAN-P2RY11, CRTC2, COX8A, ATG16L1, GOLGA5, RPL6, EFTUD2, PEMT, MINDY2, ATM, MFN1, DCTN5, SF3B2, UBA52, RPS3A, CENPO, LOC730098, CLP1, TFAM, TDP1, PTBP1, ZNF473, FBXO31, NDUFS1, GTF2H1, NKAP, RARS1, ALG3, ADAM17, MTMR2, ATG101, ZKSCAN8, SWI5, EEF1B2, WDR35, SEPTIN10, MEIS1, TINF2, CSNK2B, PCM1, MOCS3, HIF1AN, PNKP, HSPD1, PPIL3, RPL24, KLRG1, CDK11A, PPIL1, EXOC2, MTMR14, BTF3, CHMP3, STK11IP, TMEM234, ALG8, DRC9, GTPBP3, MCL1, CEP164, ZNF239, THOC5, PYM1, ERI2, DPM1, ING1, COPB2, CDC123, C19orf25, PHF23, FASTKD4, ZFP91, ACAA1, TATDN1, CEP20, ZNF668, UMAD1, BBS4, WDR83OS, GPX1, GNPTG, PFDN2, ENDOV, SSR2, TEX22, UQCRH, CSNK1G1, RPS3, NCAPD2, RPAIN, WDR53, STK4, CCDC40, MICOS10-NBL1, FAM156A, SNX12, IDH3G, GTF2H2C_2, GOLPH3, OPA1, C17orf100, ZNF81, S100PBP, VRK3, SHOC2, TARS1, DHX38, YJU2, ZNF398, HSPA4, PSMC4, COA5, MRPS31, C2orf42, RBSN, NSL1, ZBTB45, WASHC5, SMG5, BTBD1, KDM5A, ZNF165, GPATCH4, PRRG2, RPL31, TPM3, STYXL1, STOML2, RPIA, DNAJC7, LYSMD1, CXorf58, RPL35A, SAXO1, ACO2, COQ4, GTF2H2, WDR55, STAM2, ARIH2, CLTA, MINPP1, PLAC8, NDUFB5, CCT2, POM121, LRIF1, ERCC6L2, TPRKB, GON7, SNRPC, TF, SRRM2, HMBOX1, SASS6, DPP9, CDKL3, CLPX, RBM3, ELAC2, PDCD11, POLDIP2, PRCP, TNFRSF10B, RABGEF1, PUF60, TSNAX, FBXO22, SUDS3, UTP11, ACP2, RPLP2, SNAP47, ZNF558, SNX3, PEX12, WDR90, PLAA, TRA2B, BLOC1S2, TTC9C, ODR4, ARPC2, LRRC47, PARP3, TATDN3, DR1, ZKSCAN1, SNX1, COX16, PPIP5K2, XPC, UQCC4, GGA1, ITGB3BP, EEF1AKMT4, APBB3, RRP15, MIER1, NCOA7, PTGES3L, METTL18, EXOSC4, GRPEL2, DMTF1, MCM3AP, MRPL13, M6PR, NDUFB3, OTUD7B, LRRC61, STMP1, VIPAS39, C6orf52, ELP6, SNRPE, MAN2C1, ARL4A, PTGS2, RPL29, SLC33A1, UBXN2B, RPS16, SURF6, TOP1MT, SMIM15, TMEM38A, DCLRE1C, TMCO1, VPS13B, MAPK8IP3, PIGW, DPP3, TM9SF2, NOL11, GTF2H3, TOMM6, MYBBP1A, SLX1B, CUL4A, NBPF12, TRIP13, BRF2, TUT1, RIMOC1, DNAJC24, CDC40, ZNF791, SEC14L1, HSPE1, RRN3, VPS25, GOLGA2, LLPH, MDM4, SLC39A9, UBR4, PCID2, NOL6, IPO4, YKT6, ZFYVE16, NOLC1, RAPGEF6, ATR, SH3BP5L, LMAN2, NCBP2AS2, C5orf22, PGAM5, SPHK2, MRPL48, NDUFS5, OGT, GINS3, RIC8B, ODAD3, KIF9, MRPL27, RBAK-RBAKDN, TFCP2, ZSCAN32, THAP10, SLC30A6, TAF1B, THADA, WHR1, XRCC5, PIGB, CFAP36, WDR74, ZNF84, SRP54, SF3B3, SHPK, NAA35, DIS3, HOMER1, C1D, NDUFB9, COG3, RPS19, TMEM267, TAF12, SYF2, IP6K2, DNTTIP1, ZBTB6, UTP25, H4C3, RAB5IF, USP9X, CTU1, ERH, RAB7A, H2AC18, LTO1, SLC35A4, GORAB, MRRF, LRRC46, CAP1, PPM1G, PGBD4, MED11, ACOX3, NOSIP, TPGS1, ZMPSTE24, MAP3K7, NME1-NME2, CHAMP1, MYG1, ZNF497, RBBP4, TMA7, TYW2, EIF2S3, UNC50, BMS1, WASL, ANKRD13D, ABCF1, PAFAH1B2, PPP2R3C, FAM50B, ATP6V1H, CORO1C, VPS26C, WASF1, ACTR6, CDK17, CCDC47, LSR, MYL12A, ISG20, TIMM10B, MRPL47, GPANK1, PPP1R35, MZF1, MCM7, BLOC1S4, DYNC1I2, STK16, MED14, CYSRT1, OGFOD2, NCAPG, TMEM14B, SDHAF2, CDK13, RUBCN, TRMT44, TRIM35, RAB11B, TXNDC17, APEH, NPAT, RNGTT, KYAT1, DIAPH3, ZNF221, USP32, CCDC9, HDAC8, MAPDA, FOXA3, MRPS33, RPS27A, ELOC, SNRPB2, PFKM, ZNF490, PHF5A, BCL2L1, GABPB1, ZNF684, TRIP4, ADPRS, PPIH, WDR36, SETD5, CDCA5, ATG2A, C19orf44, ADPGK, ALG10, BCL2L13, OTUD5, SLC24A1, TMED10, TIGD6, GATAD1, SUPT6H, NAA38, TMEM161B, RPL28, SNIP1, ATPSCKMT, H4C9, COMMD10, MON1B, PTPN23, KIF24, POLI, SEC16A, ZNF594, TMX1, LIX1L, BUD31, RPS15, RNFT2, DDX11, ISY1-RAB43, MRPS18B, KLHL20, NUP58, FBXL19, MRPS23, STAT1, SLC30A5, SRFBP1, ITPRIP, STAU1, COPS5, DDX27, SMG7, CLPTM1L, IFT22, WDR5B, METTL2B, CCDC174, ZNF200, ZNF548, LUC7L2, USF1, HIRIP3, BAG6, ATG5, DPP8, H4C2, VMA12, RRS1, MOSPD3, PIK3R2, TEFM, P4HB, NUP107, NDUFA2, RRM1, TCEANC, ZNF79, PARG, GFOD2, ZNF557, FMC1, VCPIP1, ARPC4-TTLL3, NECAP2, FCF1, SFSWAP, FERRY3, SPATA17, FSIP1, KRR1, GAPVD1, SIKE1, NBPF11, TMEM208, CLASRP, INTS14, AP1S2, DOCK4, C9orf78, SLC60A2, MPZL3, KAT7, SLC35E1, NSUN3, ZNF277, DAXX, THAP1, LPXN, MRPL54, CAMKMT, ZNF397, IMMT, PIGBOS1, SYMPK, THG1L, SNAP29, RPS18, CCDC71, ZC3H10, ING4, DDX19A, EIF2S1, ODF2, LTN1, SLC38A10, RPLP1, DROSHA, PRPF6, MEGF8, FNBP4, RER1, RABL2B, TMEM223, HIKESHI, LSM5, MITD1, MTRF1L, SRCAP, TPK1, B3GAT3, C1orf232, TIMM23, C19orf53, TTC7A, COPS3, LSG1, NIT1, MLEC, PEX2, RBM19, TANK, FIRRM, ARPC4, RAD50, NELFE, PRKAR1A, TMED7-TICAM2, ZNF622, NR1H3, MIDEAS, CSTPP1, RMND1, PDCD7, HARS1, MAP3K14, NUDCD3, PLEKHG2, ZSCAN16, RBBP5, CALR3, TIMM13, SCYL3, DDIAS, NME1, AHSA1, SH2B1, CALU, AAR2, DAD1, SRSF5, PTER, SF3B6, FAF2, TMEM258, EIF5A2, SRA1, TAF7, COG7, SLC4A1AP, TRAPPC2, RPL18, ALDOA, GLB1L, PHTF2, ZKSCAN4, COG4, WRAP73, NCBP2, ISG20L2, DZIP3, ZNF512, ZNF2, KCTD16, SNRNP200, RALY, ANKRD24, TP53, NONO, CDK11B, PTRHD1, FARSA, CATSPERD, LRSAM1, WRAP53, FRRS1, BCL10, CBLL1, ATF4, SOWAHC, STX16, SMARCC2, UBE4A, ZNF875, TXNL4B, LRRC49, TMEM222, SLX1A, CIB2, NME7, METTL3, RB1CC1

Column: media-2.xlsx-Supplementary_Table_5-majiq_differentially_spliced
Genes (138): MGAT1, RBFOX1, PRG4, BRD8, TMEM263, MVP, IFT122, ARHGEF16, CCN5, VSIR, GOSR2, TCFL5, MAEA, NCAPG2, PDCD6, MEIS2, UBTF, MYO18A, BLTP3B, AHNAK, FLNB, AARS1, HAUS2, LIMA1, ZFP91, B4GALT2, DNAJC5, ARHGAP23, KYNU, JOSD2, ADARB2, POLDIP3, BCL2L11, SEMA3F, MEF2D, DDR1, PRKRIP1, PTK2, ZNF778, PDGFA, ZMAT3, COBL, HDGFL2, KLHL18, ZGPAT, PPFIBP1, ALDH3B1, MTRR, CEP83, PRMT2IP, NPLOC4, ST6GAL1, MYL6, ITPR3, PHF2, ZNF319, GPSM2, ZNF529, USP3, SLC9B2, ADARB1, RPS24, ENAH, TMEM175, PLEKHA1, ZNF680, ZER1, WASL, MGAT5B, AGRN, UPF2, SEC16A, LRP8, FBRSL1, SMARCA4, CEP72, TRIO, KRT7, ETV5, EHD2, LRRC45, NUP188, SLK, PKN1, PILRB, TRIM26, ARHGAP32, AHRR, ARHGAP26, RSF1, PFKP, SHROOM3, BCL2L13, MATK, KIFC3, GPT2, MADD, GXYLT1, DENND2B, DNAH17, CNST, CDH24, EXOC7, ZDHHC11, FADS3, CELF1, ACSF2, KIAA0753, HP1BP3, CNOT8, RFXANK, DPP8, CDK5RAP2, MYOF, SETD5, PLCXD1, EP400, SCFD2, ATG4B, SYNJ2, BRD2, TAF6, HDAC6, TRAF3, G2E3, DLG5, ETS2, IQCE, PAPLN, FAM114A2, CNOT1, HSD17B6, TPD52L2, CBARP, RWDD1, RBSN, RAB20, TRAPPC12
